Source: Rummagene, which extracts columns of genes from supplementary tables. Genes are given as human symbols even where the study used another organism, and not in the table's order.

Genes (12): ALDH16A1, ALG13, ARL3, CDC73, ETFRF1, FAM107B, NALF2, PGM2, PGM3, PIGK, PPP2R2C, TOR1AIP2
Column: 13100_2021_233_MOESM7_ESM.xlsx-Sheet1-Table_S3
Caption: RNA was collected using the Qiagen RNeasy Plus Mini Kit (741**3**)  Additional file 7: Table S3. Primers used in qPCR experiments

Paper: PMC7874467
